Source: Rummagene, which extracts columns of genes from supplementary tables. Genes are given as human symbols even where the study used another organism, and not in the table's order.

Genes (10): ATP5PF, F10, F11, F12, F2, F3, F5, F7, F8, F9
Column: 13071_2018_3144_MOESM1_ESM.docx-3-Fragment_No
Caption: According to the records in Zhang et al. [2**1**]  Dataset S1. Supplementary methods. (DOCX 41 kb)

Paper: PMC6245931
